Gene lists read by software from the paper's tables and supplementary files (Rummagene). Names were converted to human gene symbols, whatever the organism studied; row order is not kept.

Genes (8): ACVR1C ACVR2A SMAD2 ACVR2B SMAD4 ACVR1 ACVR1B SMAD3
Column: biomedicines-09-00821.nxml--Signaling_Mediators
Caption: 4, and the complexes translocate into the nucleus where they regulate gene transcriptions [13,14] (**Table 1**)  Components and modulators of the activin signaling pathwayActivin AActivin BActivin CActivin EActivin ABACVR2AACVR2BACVR1ACVR1BACVR1CSMAD2SMAD3SMAD4

Paper: PMC8301451
